Paper: PMC11952651
Gene lists read by software from the paper's tables and supplementary files (Rummagene). Names were converted to human gene symbols, whatever the organism studied; row order is not kept.

Column: nihpp-rs6169692v1.nxml-Table_1-Disease_Group
Genes (26): ABCC2, ABCC6, ALDOB, ANO5, ATM, BRCA1, BTD, CEP290, CHD2, CNGB3, EYS, F5, FKTN, HBB, KCNQ1, NEB, NPHS1, OBSCN, OCA2, OTOG, PAH, PKHD1, SERPINA1, SFTPB, SLC26A4, TYR

Column: nihpp-rs6169692v1.nxml-Table_1-Gene
Genes (14): ABCA4, ALPL, AR, ATP7B, BRCA2, CFTR, DHCR7, FLG, G6PD, GJB2, HFE, SLC12A3, SPG7, TTN
